Gene lists read by software from the paper's tables and supplementary files (Rummagene). Names were converted to human gene symbols, whatever the organism studied; row order is not kept.

Genes (724): AAMP, AARS1, ACADM, ACADSB, ACLY, ACOT7, ACTN1, ACTN4, ACTR1A, ACTR1B, ACTR3, ADRM1, ADSS2, AHCY, AHNAK, AHSA1, AIFM1, AKAP12, AKR1C1, ALB, ALDH18A1, ALDH1B1, ALDH3A2, ANAPC1, ANKRD28, AP2B1, AP3B1, AP3D1, AP3M1, APEH, APP, APRT, ARCN1, ARG1, ARIH2, ARL2, ARL6IP6, ARPC3, ASPH, ATIC, ATP5F1A, ATP5F1B, AZGP1, BCCIP, BCL2L13, BLOC1S2, BLVRA, BNIP1, BOP1, BRD9, BUB3, BYSL, C1QBP, C1QC, C20orf96, C5orf22, CA8, CACYBP, CAD, CALB1, CALR, CAND1, CANX, CAPN11, CAPN2, CAPNS1, CAPRIN1, CAPZA1, CAPZA2, CAPZB, CARD10, CASP14, CAT, CATSPERD, CBR1, CBX1, CBX3, CCAR1, CCAR2, CCDC47, CCT2, CCT3, CCT4, CCT5, CCT6A, CCT7, CCT8, CDC34, CDC37, CDSN, CFAP210, CFL2, CHAF1B, CHD3, CIAO2B, CKB, CKMT1A, CLGN, CLIC1, CLNS1A, CLTC, CLU, CNTROB, COLGALT1, COPA, COPB1, COPB2, COPE, COPG1, COPG2, COPS3, COPS4, COPS5, COPS7A, COPS8, COXFA4, CPSF1, CRK, CRNKL1, CRTAP, CSE1L, CSNK2A2, CSTA, CTNNB1, CTNNBL1, CTPS1, DAG1, DARS1, DBN1, DCD, DCTN2, DDB1, DDX17, DDX39A, DDX39B, DDX47, DDX5, DEK, DHPS, DHX15, DHX9, DIABLO, DMBT1, DNAJA1, DNAJA2, DNAJB1, DNAJB11, DNM2, DPM1, DRG1, DRG2, DSC1, DSG1, DSP, DYNC1H1, DYNC2LI1, DYNLL1, EEF1B2, EEF1D, EEF1G, EEF2, EFCAB5, EFTUD2, EHD4, EIF2A, EIF2AK2, EIF2B4, EIF2B5, EIF2S1, EIF2S2, EIF3A, EIF3B, EIF3D, EIF3E, EIF3F, EIF3G, EIF3H, EIF3I, EIF3J, EIF3K, EIF3L, EIF3M, EIF4A1, EIF4A3, EIF4G1, EIF4G2, EIF5, EIF6, ELAVL1, ELP1, EML4, ENO1, EPRS1, EPS15, ERH, ERP44, ETF1, ETFA, ETFB, ETV2, EXOSC3, EXOSC4, FABP5, FAF1, FAM169A, FANCD2, FARSA, FARSB, FASN, FEN1, FKBP15, FKBP4, FLG2, FLII, FLNA, FNIP2, FOLR3, FSTL5, FUCA2, G3BP1, G3BP2, GALK1, GANAB, GAPDH, GAPVD1, GART, GGCT, GLMN, GMPS, GNB1, GOLGA2, GOLM1, GPHN, GRIN1, GRWD1, GSDMA, GSTM2, GSTP1, GTF2A1, GTF2A2, GTF2E1, GTF3C5, H4C1, HADHA, HADHB, HAT1, HBB, HDGF, HDLBP, HK1, HNRNPA3, HNRNPAB, HNRNPC, HNRNPD, HNRNPDL, HNRNPF, HNRNPH3, HNRNPK, HNRNPL, HNRNPR, HNRNPU, HPRT1, HRNR, HSD17B12, HSP90AA1, HSP90AB1, HSP90B1, HSPA14, HSPA5, HSPA8, HSPA9, HSPD1, HUWE1, HYOU1, IARS1, IDH3A, IDI1, IGF2BP1, IGF2BP2, IGF2BP3, ILF2, IMPDH2, IPO4, IPO5, IPO7, IPO9, IQGAP1, JMJD6, JUP, KATNAL2, KHSRP, KIDINS220, KIF5B, KPNA2, KPNB1, KPRP, KRT1, KRT10, KRT14, KRT16, KRT17, KRT2, KRT5, KRT6A, KRT6C, KRT77, KRT78, KRT80, KRT9, L3MBTL3, LAIR1, LAMB4, LAMC1, LARS1, LGALS3BP, LGALS7, LMNB1, LONP1, LRBA, LRP3, LRPPRC, LRRC47, LRRFIP1, LTF, LYPLAL1, LYZ, MAP1B, MAPRE1, MAT2A, MATR3, MCM2, MCM3, MCM4, MCM5, MCM6, MCM7, MED13L, MIA3, MIF, MMS19, MOCS2, MRI1, MRPL10, MRPL18, MRPL53, MSH2, MSH6, MTA1, MTA2, MTHFD1, MTHFD2, MTREX, MYL6, MYO16, NAA15, NACA, NAP1L1, NAP1L4, NASP, NCAM1, NCAPG, NCBP1, NCCRP1, NDUFA10, NDUFS3, NEFL, NHSL1, NIBAN1, NID1, NID2, NONO, NPM1, NPM3, NRDC, NSDHL, NSFL1C, NSUN2, NT5C2, NT5C3B, NUCLEOLIN, NUDT13, NUTF2, OAT, OGA, OGFOD1, OGFR, OLA1, OTUB1, P3H1, P4HA1, P4HB, PA2G4, PABPN1, PACSIN2, PAF1, PAICS, PARP1, PCBP2, PCNA, PDCD6IP, PDHA1, PDIA4, PDIA6, PDS5A, PDZD2, PES1, PEX3, PFDN2, PFKFB4, PFKL, PFKP, PFN1, PFN2, PGD, PGK1, PHGDH, PIP, PKM, PKP1, PLTP, PM20D2, POF1B, POLA1, POLR1A, POLR1B, POLR1C, POLR2A, POLR2B, POLR2C, POLR2E, POLR2I, POLR3A, POMZP3, PPA1, PPIA, PPM1E, PPM1G, PPP1CB, PPP1R12C, PPP1R7, PPP2R1A, PPP4C, PPP4R2, PPP4R3A, PPP6C, PRDX1, PRDX2, PRDX6, PREP, PRIM1, PRKAR2A, PRKCSH, PRKDC, PRMT1, PRMT5, PRP4K, PRPF19, PRPF31, PRPF39, PRPF4, PRPF8, PSIP1, PSMA1, PSMA2, PSMA3, PSMA4, PSMA5, PSMA6, PSMA7, PSMB1, PSMB2, PSMB3, PSMB4, PSMB5, PSMB6, PSMB7, PSMC1, PSMC2, PSMC3, PSMC4, PSMC5, PSMC6, PSMD1, PSMD11, PSMD12, PSMD13, PSMD14, PSMD2, PSMD3, PSMD6, PSMD7, PSMD8, PSME3, PSMG1, PTCD2, PTGES2, PTGES3, PTMA, PTMS, PURA, PURB, PWP1, PWP2, RAB10, RAB3GAP2, RAB8A, RACK1, RAN, RANBP1, RANGAP1, RARS1, RBBP4, RBBP5, RBBP7, RCC1, RCN2, RDH11, RETREG3, RILPL1, RNF14, RO60, RORA, RPA1, RPL10A, RPL11, RPL12, RPL13, RPL13A, RPL14, RPL18, RPL18A, RPL22, RPL23, RPL23A, RPL27, RPL27A, RPL28, RPL29, RPL30, RPL31, RPL35A, RPL5, RPL6, RPL7, RPL7A, RPL8, RPL9, RPLP1, RPLP2, RPN1, RPS11, RPS12, RPS13, RPS14, RPS15A, RPS16, RPS18, RPS19, RPS2, RPS20, RPS23, RPS24, RPS3, RPS3A, RPS4X, RPS5, RPS6, RPS7, RPS8, RPS9, RPSA, RPTOR, RTCB, RTN1, RTN3, RTN4, RUVBL1, RUVBL2, RWDD1, S100A8, SART3, SBDS, SCFD1, SCRN1, SDHA, SDHB, SERPINB12, SERPINE1, SETD7, SF3A1, SF3B1, SF3B2, SF3B3, SF3B6, SFN, SFPQ, SIN3A, SKIC8, SLC1A5, SLC25A5, SLC25A6, SLIRP, SLPI, SMARCA5, SMARCE1, SMC1A, SMC2, SMC3, SMC4, SMYD5, SND1, SNRNP200, SNRPD1, SNRPD2, SNRPD3, SNRPE, SPAG9, SPARC, SPTAN1, SPTBN1, SRM, SRP14, SRP68, SRRT, SRSF3, SSB, SSBP1, SSR1, SSR4, SSRP1, STAM, STRAP, STRN, STRN3, STUB1, SUPT16H, SUPT3H, SUPT4H1, SUPT5H, SUPT6H, SYNCRIP, SYTL5, TADA2B, TALDO1, TARS1, TBCD, TCP1, TGM1, TGM3, TIMM50, TMX4, TNC, TNPO1, TOMM22, TPM1, TPM3, TPM4, TPR, TRAP1, TRIM28, TRIP10, TRIP13, TRMT1, TRMT112, TRMT61A, TTC31, TTLL12, TUBA1B, TUBA4A, TUBB, TUBB2A, TUBB2B, TUBB4A, TUBB4B, TUBB6, TUFM, TXK, TXN, TXNL1, UBA1, UBA2, UBALD2, UBE2M, UBE2O, UBE2R2, UBE2V2, UBR4, UHRF1, UNC45A, UPF1, USO1, USP10, USP14, USP47, USP7, USP9X, UXT, VARS1, VCP, VIM, VPS18, VPS29, VPS35, WASHC4, WASHC5, WDR1, WDR12, WDR77, XPNPEP1, XPO1, XPO5, XPO7, XPOT, XPR1, XRCC4, XRCC5, XRCC6, YBX1, YWHAB, YWHAE, YWHAG, YWHAH, YWHAQ, YWHAZ
Column: elife-78513-fig4-data1.xlsx-in-sol_UUlm_ChAdOx1_nCov-19-Unnamed_2; elife-78513-fig3-data1.xlsx-in-sol_HAdV-C5-EGFP-Unnamed_2
Caption: ChAdOx1 nCov-19 by standard CsCl density gradient ultracentrifugation (Figure 4A, Figure 4—figure supplement 1, **Figure 4—source data 1**)  List of proteins detected by mass spectrometry in UUlm ChAdOx1 nCov-19

Genes (779): AAMP, AARS1, ACADM, ACADSB, ACLY, ACOT7, ACTA1, ACTB, ACTN1, ACTN4, ACTR1A, ACTR1B, ACTR3, ADRM1, ADSS2, AHCY, AHNAK, AHSA1, AIFM1, AKAP12, AKR1C1, AKR7A2, ALB, ALDH18A1, ALDH1B1, ALDH3A2, ANAPC1, ANKRD28, ANXA2, AP2B1, AP3B1, AP3D1, AP3M1, APEH, APP, APRT, ARCN1, ARF4, ARG1, ARIH2, ARL2, ARL6IP6, ARPC3, ASPH, ATIC, ATP5F1A, ATP5F1B, AZGP1, BCCIP, BCL2L13, BLOC1S2, BLVRA, BNIP1, BOLA2B, BOP1, BRD9, BUB3, BYSL, C1QBP, C1QC, C20orf96, C5orf22, CA8, CACYBP, CAD, CALB1, CALM2, CALR, CAND1, CANX, CAPN11, CAPN2, CAPNS1, CAPRIN1, CAPZA1, CAPZA2, CAPZB, CARD10, CASP14, CAT, CATSPERD, CBR1, CBX1, CBX3, CCAR1, CCAR2, CCDC47, CCT2, CCT3, CCT4, CCT5, CCT6A, CCT7, CCT8, CDC34, CDC37, CDK1, CDSN, CFAP210, CFL2, CHAF1B, CHD3, CHD4, CIAO2B, CKB, CKMT1A, CLGN, CLIC1, CLNS1A, CLTC, CLU, CLUH, CNTROB, COLGALT1, COPA, COPB1, COPB2, COPE, COPG1, COPG2, COPS3, COPS4, COPS5, COPS7A, COPS8, COXFA4, CPSF1, CRK, CRNKL1, CRTAP, CSE1L, CSNK1A1, CSNK2A1, CSNK2A2, CSNK2B, CSTA, CTNNB1, CTNNBL1, CTPS1, CUL4A, DAG1, DARS1, DBN1, DCD, DCTN1, DCTN2, DDB1, DDX17, DDX39A, DDX39B, DDX3X, DDX47, DDX5, DEK, DHPS, DHRS4, DHX15, DHX9, DIABLO, DMBT1, DNAAF10, DNAJA1, DNAJA2, DNAJB1, DNAJB11, DNM2, DPM1, DPYSL2, DRG1, DRG2, DSC1, DSG1, DSP, DYNC1H1, DYNC2LI1, DYNLL1, ECPAS, EEF1B2, EEF1D, EEF1E1, EEF1G, EEF2, EFCAB5, EFTUD2, EHD4, EIF2A, EIF2AK2, EIF2B4, EIF2B5, EIF2S1, EIF2S2, EIF2S3, EIF3A, EIF3B, EIF3C, EIF3D, EIF3E, EIF3F, EIF3G, EIF3H, EIF3I, EIF3J, EIF3K, EIF3L, EIF3M, EIF4A1, EIF4A3, EIF4G1, EIF4G2, EIF5, EIF5A, EIF6, ELAVL1, ELP1, EML4, ENO1, EPRS1, EPS15, ERH, ERP44, ETF1, ETFA, ETFB, ETV2, EXOSC3, EXOSC4, FABP5, FAF1, FAM169A, FANCD2, FARSA, FARSB, FASN, FEN1, FGFR2, FKBP15, FKBP4, FLG2, FLII, FLNA, FNIP2, FOLR3, FSTL5, FUCA2, G3BP1, G3BP2, GALK1, GANAB, GAPDH, GAPVD1, GART, GGCT, GLMN, GMPS, GNB1, GNB4, GOLGA2, GOLM1, GPHN, GRIN1, GRWD1, GSDMA, GSPT1, GSTM2, GSTP1, GTF2A1, GTF2A2, GTF2E1, GTF3C5, H2AC14, H2BC15, H3-3B, H4C1, HADHA, HADHB, HAT1, HBB, HDAC2, HDGF, HDLBP, HK1, HNRNPA1, HNRNPA3, HNRNPAB, HNRNPC, HNRNPD, HNRNPDL, HNRNPF, HNRNPH1, HNRNPH3, HNRNPK, HNRNPL, HNRNPR, HNRNPU, HPRT1, HRNR, HSD17B12, HSP90AA1, HSP90AB1, HSP90B1, HSPA14, HSPA1B, HSPA5, HSPA6, HSPA8, HSPA9, HSPD1, HUWE1, HYOU1, IARS1, IDH3A, IDI1, IGF2BP1, IGF2BP2, IGF2BP3, ILF2, IMPDH2, IPO4, IPO5, IPO7, IPO9, IQGAP1, JMJD6, JUP, KATNAL2, KHSRP, KIDINS220, KIF5B, KIFBP, KPNA2, KPNA6, KPNB1, KPRP, KRT1, KRT10, KRT14, KRT16, KRT17, KRT2, KRT5, KRT6A, KRT6C, KRT74, KRT77, KRT78, KRT80, KRT9, L3MBTL3, LAIR1, LAMB4, LAMC1, LARS1, LGALS3BP, LGALS7, LMNB1, LONP1, LRBA, LRP3, LRPPRC, LRRC47, LRRFIP1, LTF, LYPLAL1, LYZ, MAP1B, MAPRE1, MAT2A, MATR3, MCM2, MCM3, MCM4, MCM5, MCM6, MCM7, MED13L, MIA3, MIF, MMS19, MOCS2, MRI1, MRPL10, MRPL18, MRPL53, MSH2, MSH6, MTA1, MTA2, MTHFD1, MTHFD2, MTREX, MYL6, MYO16, NAA15, NACA, NAP1L1, NAP1L4, NASP, NCAM1, NCAPG, NCBP1, NCCRP1, NDUFA10, NDUFS3, NEFL, NHSL1, NIBAN1, NID1, NID2, NONO, NPM1, NPM3, NRDC, NSDHL, NSFL1C, NSUN2, NT5C2, NT5C3B, NUCLEOLIN, NUDT13, NUTF2, OAT, OGA, OGFOD1, OGFR, OLA1, OTUB1, P3H1, P4HA1, P4HB, PA2G4, PABPN1, PACSIN2, PAF1, PAICS, PARP1, PCBP2, PCNA, PDCD6IP, PDHA1, PDIA4, PDIA6, PDS5A, PDZD2, PES1, PEX3, PFDN2, PFKFB4, PFKL, PFKP, PFN1, PFN2, PGD, PGK1, PHGDH, PIP, PKM, PKP1, PLTP, PM20D2, POF1B, POLA1, POLR1A, POLR1B, POLR1C, POLR2A, POLR2B, POLR2C, POLR2E, POLR2I, POLR3A, POMZP3, POTEE, PPA1, PPIA, PPM1E, PPM1G, PPP1CB, PPP1CC, PPP1R12C, PPP1R7, PPP2CA, PPP2R1A, PPP2R2A, PPP4C, PPP4R2, PPP4R3A, PPP6C, PRDX1, PRDX2, PRDX6, PREP, PRIM1, PRKAR2A, PRKCSH, PRKDC, PRMT1, PRMT5, PRP4K, PRPF19, PRPF31, PRPF39, PRPF4, PRPF8, PSIP1, PSMA1, PSMA2, PSMA3, PSMA4, PSMA5, PSMA6, PSMA7, PSMB1, PSMB2, PSMB3, PSMB4, PSMB5, PSMB6, PSMB7, PSMC1, PSMC2, PSMC3, PSMC4, PSMC5, PSMC6, PSMD1, PSMD11, PSMD12, PSMD13, PSMD14, PSMD2, PSMD3, PSMD6, PSMD7, PSMD8, PSME3, PSMG1, PTCD2, PTGES2, PTGES3, PTMA, PTMS, PURA, PURB, PWP1, PWP2, RAB10, RAB3GAP2, RAB8A, RACK1, RAN, RANBP1, RANGAP1, RARS1, RBBP4, RBBP5, RBBP7, RCC1, RCN2, RDH11, RETREG3, RILPL1, RNF14, RO60, RORA, RPA1, RPL10A, RPL11, RPL12, RPL13, RPL13A, RPL14, RPL18, RPL18A, RPL22, RPL23, RPL23A, RPL26L1, RPL27, RPL27A, RPL28, RPL29, RPL30, RPL31, RPL35A, RPL5, RPL6, RPL7, RPL7A, RPL8, RPL9, RPLP0, RPLP1, RPLP2, RPN1, RPS10, RPS11, RPS12, RPS13, RPS14, RPS15A, RPS16, RPS18, RPS19, RPS2, RPS20, RPS23, RPS24, RPS27, RPS3, RPS3A, RPS4X, RPS5, RPS6, RPS7, RPS8, RPS9, RPSA, RPTOR, RTCB, RTN1, RTN3, RTN4, RUVBL1, RUVBL2, RWDD1, S100A8, SART3, SBDS, SCFD1, SCRN1, SDHA, SDHB, SERPINB12, SERPINE1, SETD7, SF3A1, SF3B1, SF3B2, SF3B3, SF3B6, SFN, SFPQ, SHMT2, SIN3A, SKIC8, SLC1A5, SLC25A5, SLC25A6, SLIRP, SLPI, SMARCA4, SMARCA5, SMARCE1, SMC1A, SMC2, SMC3, SMC4, SMYD5, SND1, SNRNP200, SNRPD1, SNRPD2, SNRPD3, SNRPE, SPAG9, SPARC, SPTAN1, SPTBN1, SRM, SRP14, SRP68, SRRT, SRSF3, SSB, SSBP1, SSR1, SSR4, SSRP1, ST13, STAM, STRAP, STRN, STRN3, STUB1, SULT1A1, SUPT16H, SUPT3H, SUPT4H1, SUPT5H, SUPT6H, SYNCRIP, SYTL5, TADA2B, TALDO1, TARDBP, TARS1, TBCD, TCP1, TGM1, TGM3, TIMM50, TMX4, TNC, TNPO1, TOMM22, TPM1, TPM3, TPM4, TPR, TRAP1, TRIM28, TRIM59, TRIP10, TRIP13, TRMT1, TRMT112, TRMT61A, TTC31, TTLL12, TUBA1A, TUBA1B, TUBA1C, TUBA4A, TUBB, TUBB2A, TUBB2B, TUBB4A, TUBB4B, TUBB6, TUFM, TXK, TXN, TXNL1, UBA1, UBA2, UBALD2, UBB, UBE2M, UBE2O, UBE2R2, UBE2V2, UBR4, UHRF1, UNC45A, UPF1, USO1, USP10, USP14, USP47, USP7, USP9X, UXT, VARS1, VCP, VIM, VPS18, VPS29, VPS35, WASHC4, WASHC5, WDR1, WDR12, WDR77, XPNPEP1, XPO1, XPO5, XPO7, XPOT, XPR1, XRCC4, XRCC5, XRCC6, YBX1, YWHAB, YWHAE, YWHAG, YWHAH, YWHAQ, YWHAZ
Column: elife-78513-fig4-data1.xlsx-in-sol_UUlm_ChAdOx1_nCov-19-Unnamed_3; elife-78513-fig3-data1.xlsx-in-sol_HAdV-C5-EGFP-Unnamed_3

Genes (1122): AAGAB, AAMP, AARS1, AASS, ABCC9, ABCF1, ABI3BP, ACACA, ACAD11, ACADM, ACADSB, ACAT1, ACBD7, ACIN1, ACLY, ACOT7, ACP1, ACTB, ACTG1, ACTL6A, ACTN1, ACTN2, ACTN4, ACTR10, ACTR1A, ACTR1B, ACTR2, ADAMTS1, ADAR, ADGRG4, ADNP, ADRM1, ADSS2, AHCY, AIFM1, AIMP1, AIMP2, AKAP12, AKAP8, AKR1A1, AKR1B1, AKR7A2, AKT1S1, ALDH18A1, ALDH1B1, ALDH7A1, ALDH9A1, AMPD2, ANAPC5, ANAPC7, ANP32B, AP2A1, AP2B1, AP2M1, AP3B1, AP3D1, AP3M1, AP3S1, APEH, APEX1, APP, APRT, AQR, ARCN1, ARF4, ARF6, ARHGAP29, ARHGEF1, ARIH1, ARIH2, ARK2N, ARL1, ARL14, ARMC6, ARPC3, ASCC2, ASNS, ASNSD1, ASPH, ATF7IP, ATG7, ATIC, ATP5F1A, ATP5F1B, ATP6V1A, ATP6V1H, ATXN10, B4GALT6, BABAM1, BABAM2, BAG2, BANF1, BCAP31, BCAS2, BCCIP, BCL2L13, BCL9L, BICDL2, BIRC6, BLOC1S2, BLVRA, BOP1, BSDC1, BTF3, BTF3L4, BUB3, BYSL, C1QBP, C5orf22, CA8, CACYBP, CAD, CALR, CALU, CAND1, CAND2, CANX, CAPN2, CAPNS1, CAPRIN1, CAPS2, CAPZA1, CAPZA2, CAPZB, CBR1, CBR3, CBX1, CBX3, CCAR1, CCAR2, CCDC22, CCDC47, CCDC97, CCNG1, CCT2, CCT3, CCT4, CCT5, CCT6A, CCT7, CCT8, CD44, CD81, CDC16, CDC23, CDC27, CDC37, CDC5L, CDH5, CDK2AP1, CEP250, CERT1, CFL1, CHAF1A, CHCHD4, CHD4, CHEK2, CHORDC1, CIAO1, CIAO2B, CIT, CKB, CLIC1, CLIC4, CLMN, CLNS1A, CLSTN1, CLTA, CLTC, CLTCL1, CLU, CLUH, CNOT1, COL14A1, COLGALT1, COMT, COPA, COPB1, COPB2, COPE, COPG1, COPG2, COPS2, COPS3, COPS4, COPS5, COPS6, COPS7A, COPS7B, COPS8, COPS9, COX7A2, CPSF2, CRNKL1, CRTAP, CS, CSDE1, CSE1L, CSMD3, CSNK2A2, CSTB, CTBP2, CTNNB1, CTNNBL1, CTPS1, CTR9, CUL1, CYFIP1, CYP51A1, DAG1, DARS1, DAZAP1, DBN1, DCAF8, DCPH1, DCSTAMP, DCTN2, DCTN3, DCTN4, DDB1, DDX17, DDX39A, DDX39B, DDX5, DEK, DHFR, DHPS, DHX15, DHX16, DHX9, DIABLO, DIAPH1, DICER1, DIMT1, DIS3, DLAT, DLST, DNAAF10, DNAJA1, DNAJA2, DNAJB1, DNAJB11, DNAJB4, DNAJB6, DNM1L, DNM2, DPM1, DPYSL2, DR1, DRAP1, DRG2, DYNC1H1, DYNC1I2, DYNLT1, ECI2, EDIL3, EEF1B2, EEF1D, EEF1G, EEF2, EFTUD2, EHD4, EIF2AK2, EIF2B3, EIF2B4, EIF2B5, EIF2S1, EIF2S2, EIF3A, EIF3B, EIF3D, EIF3E, EIF3F, EIF3G, EIF3H, EIF3I, EIF3J, EIF3K, EIF3L, EIF3M, EIF4A1, EIF4A3, EIF4E, EIF4G1, EIF4G2, EIF4H, EIF5, EIF5B, EIF6, EIPR1, ELAC2, ELAVL1, ELOB, ELOC, ELP1, EML1, EML4, ENO1, ENPP1, EPB41, EPB41L2, EPB41L3, EPRS1, EPS15, ERH, ERP44, ESD, ESYT1, ETF1, ETFA, ETFB, EVC, EXOC4, EXOSC1, EXOSC10, FAF1, FAM169A, FANCI, FARSA, FARSB, FASN, FASTKD4, FBL, FDPS, FDXR, FECH, FEN1, FGD4, FKBP15, FKBP4, FKBP5, FKBP8, FLII, FLNA, FLNB, FUBP3, G3BP1, G3BP2, G6PD, GABPA, GAK, GALK1, GANAB, GAPDH, GAPVD1, GART, GBF1, GCN1, GEMIN4, GET3, GINS3, GLA, GLDC, GLMN, GLO1, GLRX3, GMDS, GMPS, GNAS, GNL1, GOLGA2, GOLGB1, GOLM1, GPHN, GPN1, GPN3, GPS1, GPSM1, GPX1, GPX4, GRHPR, GRIN1, GRIPAP1, GRSF1, GRWD1, GSPT1, GSPT2, GSTM3, GSTP1, GTF2A1, GTF2A2, GTF2I, GTF3C1, GTF3C3, GTF3C4, GTF3C5, GYS1, H3C1, H3C15, H4C1, HACE1, HACL2, HADH, HADHA, HADHB, HAS1, HAT1, HAX1, HDAC1, HDAC2, HDGF, HDHD5, HDLBP, HEATR1, HECTD1, HEXIM1, HGD, HINT1, HK1, HK2, HMGCS1, HMGN5, HNRNPA0, HNRNPA2B1, HNRNPA3, HNRNPAB, HNRNPC, HNRNPD, HNRNPDL, HNRNPF, HNRNPH1, HNRNPH3, HNRNPK, HNRNPL, HNRNPM, HNRNPU, HOOK2, HPRT1, HSD17B10, HSD17B12, HSD17B4, HSP90AA1, HSP90AB1, HSP90B1, HSPA12B, HSPA14, HSPA4, HSPA5, HSPA8, HSPA9, HSPB1, HSPBP1, HSPD1, HSPH1, HUWE1, HYOU1, IARS1, IDH2, IDH3A, IDH3B, IDH3G, IDI1, IFI16, IFIT3, IFT25, IGF2BP1, IK, ILF2, ILF3, ILKAP, IMPDH2, IPO11, IPO4, IPO5, IPO7, IPO9, IQGAP1, IRS4, ISY1, ITPA, IWS1, JMJD6, KAT7, KATNAL2, KDM1A, KHSRP, KIF11, KIF2A, KIF5B, KIFBP, KPNA2, KPNA3, KPNB1, KRT1, KRT10, KRT2, KRT5, KRT8, KRT9, LAMA1, LAMB1, LAMC1, LAMP5, LANCL1, LARP4B, LARS1, LEO1, LGALS3BP, LIG1, LMNB1, LONP1, LRBA, LRPPRC, LRRC47, LRRC59, LRRFIP1, LRWD1, LTBP1, LYPLAL1, MACF1, MACROH2A1, MAGEC2, MAP1A, MAP1B, MAP1S, MAP2K1, MAP2K2, MAPK1, MAPRE1, MARCKS, MAT2A, MAT2B, MATR3, MBD3, MCAT, MCM2, MCM3, MCM4, MCM5, MCM6, MCM7, MDC1, MDH1, MEA1, METTL5, MGARP, MIA3, MIF, MINDY3, MLH1, MMP19, MMS19, MOGS, MRI1, MRPL16, MRPL45, MRPL48, MRPS2, MRPS23, MRPS27, MRPS34, MRTO4, MSH2, MSH6, MTA1, MTA2, MTA3, MTHFD1, MTHFD1L, MTHFD2, MTREX, MXRA7, MYBBP1A, MYH9, MYO3A, NAA10, NAA15, NACA, NAP1L1, NAP1L4, NARS1, NASP, NCAM1, NCAPD2, NCAPG, NCAPH, NCBP1, NCBP2, NCKAP5, NDUFA5, NEFL, NEK9, NIBAN1, NID1, NID2, NMT1, NMT2, NOC2L, NONO, NPEPPS, NPLOC4, NPM1, NPM3, NRBP1, NRDC, NRP2, NSA2, NSDHL, NSF, NSFL1C, NSUN2, NT5C1B, NT5C2, NTMT1, NTPCR, NUCLEOLIN, NUP155, NUP62, NUTF2, NXF1, OAT, OCRL, OGA, OGFOD1, OGFR, OLA1, OR1L6, ORC3, OSBPL9, OTUB1, OXSR1, P3H1, P4HA1, P4HA2, P4HB, PA2G4, PACSIN2, PAFAH1B2, PAFAH1B3, PAICS, PARP1, PARP8, PCBP1, PCBP2, PCID2, PCNA, PDCD4, PDCD6IP, PDE4D, PDHA1, PDHB, PDIA4, PDIA6, PDLIM1, PDRG1, PEG10, PES1, PEX14, PFAS, PFDN2, PFDN6, PFKL, PFKM, PFKP, PFN1, PGD, PGK1, PGRMC1, PHGDH, PHPT1, PIN1, PKM, PKN1, PLAA, PLCD3, PLIN3, PLXND1, PM20D2, PMPCA, PNMA2, PNN, PODXL, PODXL2, POLA1, POLD1, POLE, POLE3, POLR1A, POLR1B, POLR1C, POLR2A, POLR2B, POLR2C, POLR2E, POLR2H, POLR2I, POLR2L, POLR3A, POLR3B, POLR3C, POLR3E, POP1, POR, PPA1, PPIA, PPIE, PPIH, PPM1E, PPM1G, PPP1CA, PPP1R13L, PPP1R7, PPP2R1A, PPP4C, PPP4R2, PPP4R3A, PPP5C, PPP6C, PPP6R2, PPP6R3, PRAF2, PRDX1, PRDX2, PRDX4, PRDX6, PREP, PRIM2, PRKAR2A, PRKCSH, PRKDC, PRMT1, PRMT5, PRPF19, PRPF31, PRPF39, PRPF4, PRPF6, PRPF8, PRPS1, PRPS2, PSMA1, PSMA2, PSMA3, PSMA4, PSMA5, PSMA6, PSMA7, PSMB1, PSMB2, PSMB3, PSMB4, PSMB5, PSMB6, PSMB7, PSMC1, PSMC2, PSMC3, PSMC4, PSMC5, PSMC6, PSMD1, PSMD10, PSMD11, PSMD12, PSMD13, PSMD14, PSMD2, PSMD3, PSMD6, PSMD7, PSMD8, PSME3, PTBP1, PTGES2, PTGES3, PTMA, PTMS, PTPN21, PTPRG, PURA, PURB, PUS7, PWP1, QNG1, RAB14, RAB32, RAB3GAP1, RAB3GAP2, RABL6, RACGAP1, RACK1, RAD21, RAN, RANBP1, RANBP3, RANBP9, RANGAP1, RARS1, RASA1, RBBP4, RBBP7, RBM14, RCC1, RDH11, RECQL, REEP5, RETREG2, RFC3, RFC5, RHEB, RHOC, RIC8A, RILPL1, RNF126, RNF14, RNH1, RO60, RPA1, RPA2, RPA3, RPAP2, RPAP3, RPL10, RPL10A, RPL11, RPL12, RPL13, RPL13A, RPL14, RPL18, RPL18A, RPL19, RPL21, RPL22, RPL23, RPL23A, RPL24, RPL27, RPL27A, RPL28, RPL29, RPL30, RPL31, RPL32, RPL34, RPL35, RPL35A, RPL36, RPL37A, RPL38, RPL4, RPL5, RPL6, RPL7, RPL7A, RPL8, RPL9, RPLP1, RPLP2, RPN1, RPS10, RPS11, RPS12, RPS13, RPS14, RPS15A, RPS16, RPS17, RPS18, RPS19, RPS2, RPS20, RPS21, RPS23, RPS24, RPS25, RPS28, RPS3, RPS3A, RPS4X, RPS5, RPS6, RPS7, RPS8, RPS9, RPSA, RRM1, RSF1, RTCA, RTCB, RTN3, RTN4, RUVBL1, RUVBL2, RWDD1, S100A11, SAAL1, SAE1, SAFB, SAMHD1, SAP18, SAP30BP, SART3, SBDS, SCAF11, SCAMP3, SCRIB, SCRN1, SDCBP, SDF4, SDHA, SDHB, SEC63, SERPINB6, SETD7, SF3A1, SF3A3, SF3B1, SF3B2, SF3B3, SF3B4, SF3B5, SF3B6, SFPQ, SHMT2, SIAH3, SIGMAR1, SIN3A, SIRAL2, SKIC2, SKIC3, SKIC8, SKP1, SLC1A5, SLC25A6, SLC47A1, SLC4A1AP, SLFN11, SLIRP, SLK, SMARCC1, SMARCC2, SMARCE1, SMC1A, SMC2, SMC3, SMC4, SMCHD1, SMS, SMYD5, SNAPIN, SND1, SNRNP200, SNRPA1, SNRPC, SNRPD1, SNRPD3, SNU13, SNX2, SNX6, SPAG9, SPARC, SPTA1, SPTAN1, SPTBN1, SPTBN2, SPTLC1, SRM, SRP14, SRP68, SRP72, SRPK1, SRRT, SRSF3, SSB, SSBP1, SSRP1, STAG2, STAT1, STAT3, STIP1, STRAP, STRN, STRN3, STRN4, STUB1, SUPT16H, SUPT4H1, SUPT5H, SUPT6H, SYAP1, SYMPK, TAGLN2, TALDO1, TARS1, TARS2, TBC1D15, TBCB, TBCD, TBCE, TCOF1, TCP1, TECR, TELO2, TET1, TIA1, TIGAR, TIMM44, TIMM50, TMEM109, TMEM33, TMIGD1, TMPO, TMX4, TNC, TNPO1, TNPO3, TOMM22, TOMM34, TOP1MT, TP53BP1, TPM3, TPM4, TPP1, TPR, TPT1, TRAP1, TRAPPC3, TRIM23, TRIM28, TRIP10, TRIP13, TRIP6, TRMT1, TRMT1L, TSFM, TSR1, TSSC4, TTC1, TTLL12, TUBA1A, TUBA1B, TUBA1C, TUBA4A, TUBAL3, TUBB, TUBB2A, TUBB2B, TUBB3, TUBB4A, TUBB4B, TUBB6, TUBB8, TUFM, TXN, TXNL1, U2AF2, UBA1, UBA2, UBA6, UBE2E3, UBE2M, UBE2O, UBE2R2, UBR4, UBR5, UBXN1, UCHL1, UCHL5, UGDH, UHRF1, UMPS, UNC45A, UPF1, UPF2, URI1, USO1, USP10, USP11, USP14, USP15, USP47, USP5, USP7, USP9X, UTP11, UTP4, UXT, VAMP7, VARS1, VAT1, VCAN, VCP, VEZT, VIM, VPS35, VPS4B, VRK1, WAPL, WASHC3, WASHC4, WASHC5, WBP2, WDHD1, WDR1, WDR12, WDR26, WDR3, WDR36, WDR41, WDR43, WDR77, WDR82, WRAP53, XAB2, XPO1, XPO5, XPOT, XRCC4, XRCC5, XRCC6, YARS1, YBX1, YWHAB, YWHAE, YWHAG, YWHAH, YWHAQ, YWHAZ, ZC3H15, ZNF428, ZNRD2
Column: elife-78513-fig2-data1.xlsx-in-sol_ABV4678_ABV5811_ABV7764-Unnamed_2
Caption: or from tryptic in-gel-digest after SDS–PAGE, with similar results (Figure 2—figure supplement 1 and **Figure 2—source data 1**)  List of proteins detected in three ChAdOx1 nCov-19 vaccine lots by mass spectrometry

Paper: PMC9313527 (part 1 of 3)
